Paper: PMC11421936
Gene lists read by software from the paper's tables and supplementary files (Rummagene). Names were converted to human gene symbols, whatever the organism studied; row order is not kept.

Column: main.nxml-Table_3-MCC; main.nxml-Table_3-DMNC
Genes (7): HAX1, GALK1, ACTB, PCBP1, EZR, ACTG1, RACK1

Column: main.nxml-Table_3-Radiality
Genes (6): RPL24, RPL7A, RPL3, HAX1, ACTB, RPS3

Column: main.nxml-Table_3-Stress
Genes (6): RPS3, RPL7A, RPL24, UPF1, ELOC, RPL3
